Paper: PMC8261994
Gene lists read by software from the paper's tables and supplementary files (Rummagene). Names were converted to human gene symbols, whatever the organism studied; row order is not kept.

Column: 12884_2021_Article_3957.nxml--Gene
Caption: was compared in human AT obtained from pregnant women with PCOS and non-PCOS (Table **3**)  Levels of mRNA in subcutaneous adipose tissue samples of PCOS (n = 12) relative to non-PCOS (n = 36) (ns.: non-significant)STARCYP11A1HSD11B1HSD11B2CYP17A1CYP21A2HSD17B1HSD17B3HSD17B5HSD17B7HSD17B12HSD3B1HSD3B2CYP 19HSD17B2
Genes (14): HSD3B2, HSD11B1, HSD17B1, HSD11B2, CYP17A1, HSD3B1, HSD17B2, HSD17B3, AKR1C3, HSD17B12, CYP11A1, CYP21A2, HSD17B7, STAR
